Paper: PMC4756621
Gene lists read by software from the paper's tables and supplementary files (Rummagene). Names were converted to human gene symbols, whatever the organism studied; row order is not kept.

Column: supp_bav119_Supplemental_Methods.docx-0-TF; supp_bav119_Supplemental_Methods.docx-0-Ensembl_Gene
Caption: Supplementary Data
Genes (45): ZNF263 FOXA2 NRF1 YY1 HNF4G GATA1 VDR NR2C2 THAP1 JUNB FOXA1 PAX5 IRF4 HNF4A ELF1 CTCF PPARG E2F4 PBX3 BHLHE40 ZBTB33 ZEB1 MEF2A MEF2C ETS1 CTCFL MAX EGR1 TAL1 TCF12 FOSL1 NR1H2 EBF1 E2F6 MYC SP1 JUND SP2 SRF RXRA GATA2 REST FOSL2 USF1 POU2F2
